Paper: PMC10881097
Source: Rummagene, which extracts columns of genes from supplementary tables. Genes are given as human symbols even where the study used another organism, and not in the table's order.

Column: skae006.nxml-Table_6-Gene_transcript
Genes (8): CTRL CEBPG LPL PPARG SOD2 NOS3 DNMT1 CEBPD

Column: skae006_suppl_supplementary_tables_s1-s4.docx-1-Internal_controls
Genes (8): PPARG CEBPD SOD2 CEBPG NOS3 MTG1 LPL DNMT1

Column: skae006_suppl_supplementary_tables_s1-s4.docx-2-Gene_transcript
Genes (9): PPARG RPS15A CEBPG NOS3 MTG1 LPL SOD2 UXT DNMT1

Column: skae006_suppl_supplementary_tables_s1-s4.docx-3-Gene_transcript
Genes (7): PPARG NOS3 DNMT1 SOD2 CEBPG LPL CEBPD
